Paper: PMC3739787
Gene lists read by software from the paper's tables and supplementary files (Rummagene). Names were converted to human gene symbols, whatever the organism studied; row order is not kept.

Column: pone.0069291.s008.docx-0-Gene_Symbol
Caption: gene expression, as well as downstream ER-α regulated gene expression, compared to MCF-7-vector cells (**Table S4**)  Altered ER mediated gene expression in MEK5 expressing cells. (DOCX)  Click here for additional data file
Genes (203): SLC7A3 SCHIP1 JPH2 SPRY2 USP12 NDUFS1 SLC38A2 CD37 LDB2 FBXO40 NFKBIA PPARA PMP22 B3GALT2 WNT5A RCOR1 IRAG1 XPNPEP1 INVS PDGFB NLGN2 ESRRB DACT2 TCF7L2 TLX3 RAP2C GALNT15 DCX WNT8B ZNF503 AOC2 SAG SATB1 SPTAN1 FST TOR1AIP2 EEF1B2 GREB1 DKK2 OVOL1 RCOR2 CDC14A GPR3 CAMKK2 MXI1 GLG1 NDRG2 GAD2 MAPK6 MAP1LC3A BTBD3 SLC16A6 PRDM13 CDH16 PHF1 RASIP1 EIF1AX SP6 CHRDL1 SMPX LRFN4 LCP1 SMCR8 ELAVL4 SLC25A1 DUSP3 SLC35B1 CPNE1 GPC4 TOMM40 ITGB8 TTBK2 MRPL27 RAB27B WWP1 SOCS2 TFAP2C GABARAPL2 PGF YTHDF3 OAZ3 TRPS1 LETM1 VGF F13A1 LOX WNT8A KMT2E LOXL4 TBX6 SLC26A9 ROM1 UBE2R2 SLC10A2 TREX2 ATP5F1A BARHL1 UBQLN1 COMMD3 BCL6 KCNJ15 GFPT2 MAP1A TPM3 PICALM OAZ2 SLC25A3 MYADM HCN4 B4GALT3 CA4 DAXX PMFBP1 CIC NUDT4 MID1 KCNH5 SOX15 GCM1 ALDOA MAP2K5 ATP6V1A GNAS MASP1 PRKAA2 CCSER2 BMPR2 FKBP4 EEF1A2 COL10A1 LOXL3 RANBP9 ADCYAP1 ATP1B4 ATP6V0A4 ZIC2 CLOCK AK2 WNT10A ADAMTS8 CHAT SART3 BRAF HOXA5 CELF1 CNNM2 JMJD1C CHD6 RASGRF1 COX6C CKM DUSP4 ZFP36L1 SLC20A1 ATOH1 MAP2K7 BZW2 KCNJ2 MAML3 NLK KCNIP4 ERN1 WNT4 ABL1 WNT3 NKX6-1 TEF PGLYRP2 NPAS2 COX7A2L ANKRD2 PLAC1 RASA4 ISCU CPEB3 LPL SCML4 MEOX2 DOLPP1 KCNN2 WNT9B RARA PLEC SLC4A7 DNAJB4 FGF9 NR2F2 ROCK2 PSMF1 DNMT3A ESRRG RB1CC1 NR2F1 SEMA4G ARF5 AGPS EME1 TUBA8 GFAP SPATA7 PIGW STEAP2 REST

Column: pone.0069291.s007.docx-0-Gene_Symbol_1; pone.0069291.s007.docx-0-Fold_Change
Caption: of Twist was observed. Interestingly, there were also significant changes in the TNF pathway (**Table S3**)  TNF pathway alterations associated with MEK5 expression. (DOCX)  Click here for additional data file
Genes (34): TNFRSF10D TNFRSF10C TNFSF14 CASP4 TNFRSF12A TNFRSF13C TNFSF15 BID CASP2 TNFSF13B TNFRSF11B TNFRSF17 CASP10 CASP6 CASP1 CASP8 TNFRSF13B CASP12 TNFRSF11A CASP3 CASP14 TNF TRADD TNFRSF19 TNFSF12-TNFSF13 TNFRSF21 CASP5 FADD TNFRSF10A TNFRSF1A TNFSF11 TNFSF9 TNFRSF10B TNFSF8

Column: pone.0069291.s006.docx-0-Gene_Symbol
Caption: The EMT gene expression profile was markedly altered in MCF-7-MEK5 compared to MCF-7-vector cells (**Table S2**)  MEK5 induced EMT gene expression changes. (DOCX)  Click here for additional data file
Genes (163): CLDN7 LYN KIF21A CLDND1 ELF3 COMMD8 ARSJ AP1S2 SAPCD2 MYB ICA1 OSTM1 STRIP2 TSPAN1 SPINT2 PPM1L PRSS22 RAD18 LIFR WDCP VAMP8 CCDC82 CDH1 MYBL1 YBX2 TPD52 SACS MSX2 CAMK4 NOL8 MPZL3 GRHL1 PDP1 PREX1 IGSF3 EFNA1 MCAM SLC29A2 FXYD3 MAK16 GALNT1 TSPAN13 ANXA1 PRKCH MYH14 BIRC3 CD83 PNMA2 CLDN4 PMAIP1 S100A14 MLPH TSPAN15 ATCAY DDX60L MAP7D3 IFIT2 KRT8 MAL2 CHN1 IMPA1 CD24 CKS2 RND3 LAD1 SUSD5 CLSPN LLGL2 MAP3K1 HMGA2 MREG MARVELD2 SOAT1 RAB25 LNX2 PLEKHF2 AGR2 HDAC9 TBC1D30 TTK POLK FABP5 GNAI1 PPARG E2F7 ABCC4 ZMYM1 LYST OCLN RBBP8NL CELSR1 DCBLD2 CTNNAL1 IFI44 GALNT3 SH3YL1 SELENBP1 ARL4A PBK SPINT1 ST14 HID1 DDX60 RB1CC1 CGAS GBP1 CCDC88A PRR15L IGF2BP3 ECHDC1 SPDEF LACTB ABCA12 KDF1 PRXL2A TTC27 NHERF1 DNER CLDN3 RP2 WDR47 IGSF9 WDR19 AGPAT5 SAMD9 ANP32E CEBPA DNAJB4 PKP3 GRHL2 EVPL ERBB3 ANXA9 PUM3 MGAT5B POT1 PIK3R3 SCML1 TOM1L1 UBLCP1 SPDL1 SYNE2 PROM2 SHTN1 ANLN CIBAR1 LRRC1 CIP2A PTTG1 SMC5 IKBIP DPH3 ACSL4 CENPW CKMT1A USP33 RBM47 HJURP L2HGDH PAG1 GCA TACSTD2 GULP1
